Paper: PMC11186368
Source: Rummagene, which extracts columns of genes from supplementary tables. Genes are given as human symbols even where the study used another organism, and not in the table's order.

Column: ijbsv20p3140s1.xlsx-CYR61-Gene_Symbol
Genes (1366): A2M AADAC AARS1 AASS ABCA1 ABCA10 ABCA12 ABCB1 ABCC11 ABCC3 ABCC8 ABCE1 ABCF1 ABCG4 ABHD5 ABL2 ABLIM3 ABRAXAS1 ACAP3 ACAT1 ACSF2 ACTB ACTBL2 ACTN4 ACTR3B ADAM30 ADAMTS1 ADAMTS18 ADAMTSL3 ADAP1 ADAR ADARB1 ADCY9 ADD1 ADGB AFDN AFF2 AGPAT5 AGXT2 AHCTF1 AHCY AHNAK AHNAK2 AIMP1 AKAP12 AKAP13 AKAP17A AKAP8 AKT1S1 ALB ALDH16A1 ALDH18A1 ALDH1A1 ALK ALPI ALYREF AMACR AMPD2 AMPH ANKRD1 ANKRD18A ANKRD26 ANKRD28 ANKRD52 ANO5 ANP32E ANTXR1 ANXA1 ANXA2 ANXA5 AP2A1 AP2A2 AP2M1 AP2S1 AP3D1 AP3M1 APEX1 APOBEC3G APOC3 APOO APRT ARAP2 ARCN1 ARF3 ARFGAP2 ARGLU1 ARHGAP10 ARHGAP23 ARHGAP32 ARHGEF16 ARHGEF2 ARHGEF35 ARID1A ARL1 ARL8A ARMC8 ARPC1B ARPC2 ARPC3 ASPH ASS1 ASTN1 ASXL3 ATAD3A ATE1 ATF7IP2 ATOSB ATP11B ATP1A2 ATP2A2 ATP5F1B ATP5F1C ATP5PD ATP5PO ATP9A ATP9B ATXN10 ATXN2 ATXN7 ATXN7L1 AURKC B3GNT4 BABAM1 BACC1 BAG2 BAG3 BAIAP2L1 BAP1 BAZ2B BCAP31 BCAS1 BCAT2 BCLAF1 BEST4 BICD2 BLVRA BPTF BRCA1 BRD10 BRDT BRF1 BRSK1 BSG BTNL8 BUB1B BUB3 BZW2 C10orf62 C10orf67 C17orf78 C19orf84 C2CD2L C2CD3 C3 C3orf49 C4A C4BPA C5 C6orf132 C8B CAAP1 CABIN1 CACNA1H CAD CAGE1 CALU CAPN9 CAPNS1 CAPRIN1 CAPZA2 CAPZB CARNS1 CARS2 CBS CBX8 CCAR1 CCAR2 CCDC102A CCDC122 CCDC144A CCDC158 CCDC17 CCDC171 CCDC18 CCDC183 CCDC196 CCDC40 CCDC7 CCDC74B CCDC83 CCN1 CCT3 CCT4 CCT5 CCT6A CCT6B CCT7 CCT8 CD109 CDC37 CDC42 CDC42BPB CDC42EP1 CDC50B CDC5L CDH5 CDK1 CDK11A CDKN2A CELF1 CELSR1 CEP152 CEP162 CEP89 CETN2 CFAP20 CFAP54 CFAP61 CFB CFL1 CHCHD3 CHCT1 CHD3 CHD5 CHD9 CHGB CHLSN CHMP2A CHRAC1 CHST10 CHST15 CHST7 CHUK CIAO1 CIMIP2B CKAP2 CKAP4 CKB CLEC4F CLINT1 CLIP1 CLUL1 CNN3 CNNM4 CNOT6 COA3 COA7 COL11A1 COL11A2 COL28A1 COL5A2 COL7A1 COL9A3 COPA COPE CP CPAP CPS1 CPSF7 CPT1A CR2 CRACD CREBBP CRYBG3 CSE1L CSGALNACT1 CSNK2A1 CSRP1 CSRP2 CTNNA2 CTNND1 CTPS1 CTSC CTSF CTSZ CTTN CTU1 CUEDC2 CUL1 CXCL11 CYC1 CYFIP1 CYP17A1 CYP2J2 DARS1 DAXX DAZAP1 DBNL DBT DCX DDAH1 DDX1 DDX17 DDX18 DDX21 DDX24 DDX39A DDX3X DDX3Y DDX41 DDX5 DDX54 DDX60 DEK DENND2B DENND6A DESI2 DEUP1 DHRS13 DHX15 DHX16 DHX29 DHX35 DHX38 DHX40 DHX9 DLD DLG5 DLGAP3 DLL3 DNAH14 DNAH9 DNAJA3 DNAJC2 DNAJC4 DNHD1 DNMT3A DOCK2 DPP10 DPYSL3 DRD2 DSC2 DSP DST DTNB DVL2 DYNC1H1 DYNLL1 DYRK1B EAF1 EAF2 EARS2 EBF1 EBNA1BP2 ECHDC2 ECI2 ECM1 ECPAS EDRF1 EEF1A1 EEF1AKMT4-ECE2 EEF1G EEF2 EFHD2 EFTUD2 EGLN1 EGR4 EHD1 EID3 EIF1AX EIF2AK2 EIF2B3 EIF2S1 EIF2S2 EIF2S3 EIF3B EIF3F EIF3I EIF3J EIF4A1 EIF4A3 EIF4B EIF4G1 EIF5B ELAVL1 ELMO1 EMC10 EMC2 EMD EML1 ENTPD4 ENTPD8 EP300 EPB41L1 EPB41L3 EPHB2 EPRS1 EPS15L1 ERAL1 ERAS ERCC1 ERCC5 ERH ESM1 ESYT2 ETF1 ETFA EXOC5 EZH1 F2 FABP12 FADS1 FAH FAM110C FAM120A FAM168A FAM181A FAM184A FAM228A FAM32A FAM81A FAT4 FBL FBXO15 FBXO28 FEN1 FERMT2 FGF17 FGFR2 FHL1 FHL2 FHL3 FHOD1 FLNA FLNB FMN1 FMN2 FMNL3 FMR1 FN3K FNBP1 FRG1 FRYL FSCN1 FSCN3 FSIP2 FUBP1 FXR1 FYTTD1 G3BP2 G6PD GAB2 GABPB2 GALNT15 GAP43 GAPDHS GARS1 GART GATA5 GCC2 GCNT7 GET4 GFPT1 GFPT2 GFRA2 GH2 GLG1 GLI2 GLRA2 GLUD1 GMPS GNA11 GNB4 GNE GNL3 GOLGB1 GP6 GPAT4 GPC6 GRAPL GRIN2B GRM3 GSG1L2 GSS GSTM3 GTF3C1 GTF3C2 GUCA1B GULP1 H1-0 H1-10 H1-3 H1-5 H2BC21 HADH HADHA HADHB HAPLN3 HARS1 HAUS5 HCFC1 HCK HCN1 HDAC1 HDAC4 HDGF HDHD5 HDLBP HECTD2 HECTD4 HEPHL1 HERC6 HIPK3 HIVEP2 HIVEP3 HLA-A HLTF HMGB1 HMGB3 HNRNPA0 HNRNPA2B1 HNRNPC HNRNPF HNRNPH1 HNRNPH2 HNRNPH3 HNRNPK HNRNPL HNRNPM HNRNPU HNRNPUL1 HOXB8 HROB HS2ST1 HSD17B10 HSD17B4 HSP90AA1 HSP90AB1 HSP90B1 HSPA1A HSPA5 HSPA9 HSPB1 HSPD1 HSPE1 HYOU1 IARS1 ICE1 IDH3A IFIT3 IFNAR2 IFT20 IFT38 IGF2 IGFN1 IGLL5 IL17F IL17RD IL1B IL33R ILF2 ILF3 IMMT IMPDH2 INF2 INTS1 INTS15 INTS3 IP6K1 IP6K2 IQGAP1 IRGC ISOC2 ITGA3 ITGA6 ITGA7 ITIH3 ITIH4 ITK ITPR2 ITSN2 JAG1 JAKMIP1 JMJD1C JRKL JUP KARS1 KAT2A KCMF1 KCNAB1 KCNIP3 KCNJ10 KCNT1 KCTD3 KCTD9 KDM5D KHDRBS1 KHSRP KIAA1549L KIF14 KIF15 KIF1B KIF1C KIF20B KIF21A KIF22 KIF23 KIF26A KIF26B KIF2C KIF5B KIR3DL2 KLC2 KLC4 KLHDC3 KLHDC8A KLHL4 KLHL40 KMT2C KPNA1 KPNB1 KRABD2 KRT1 KRT10 KRT14 KRT15 KRT18 KRT2 KRT7 KRT8 KRT9 KTN1 L3MBTL3 LAMC1 LANCL1 LARGE2 LARP1 LASP1 LATS2 LBP LBR LCN8 LDHB LDHC LENG9 LIFR LIG3 LIMS2 LIN9 LMAN2 LMNA LOXL3 LPP LRPPRC LRRC1 LRRC27 LRRC37A LRRC59 LRRIQ1 LRWD1 LSM14A LTF LTN1 LUC7L2 LZTFL1 MAB21L1 MAGED2 MAGEE2 MAGT1 MAK MALSU1 MAML1 MAML2 MAMLD1 MAP2K5 MAP3K1 MAP3K14 MAP3K2 MAP4 MAP6 MAPK14 MARCHF10 MARS1 MASP2 MAST2 MATR3 MCC MCM2 MCM5 MCM6 MCM7 MDH2 MED14 METAP1 METAP2 METTL8 MFSD2A MGST3 MICAL3 MICALL1 MIEF1 MISO1 MKI67 MLLT6 MLXIP MMP19 MMP24 MOB4 MORC3 MORN4 MOV10 MPG MPHOSPH10 MPHOSPH8 MROH1 MROH2A MRPL14 MRPL19 MRPL38 MRPL45 MRPL58 MRPS23 MRS2 MS4A1 MTA3 MTCH1 MTCH2 MTHFD1L MTPAP MTR MTRR MTX3 MVP MYBBP1A MYEF2 MYH13 MYH14 MYH2 MYH9 MYL12B MYL6 MYL6B MYO6 MYO9A MYPN MYT1L NAA16 NAA35 NAMPT NAPEPLD NARS1 NAT10 NAV3 NBEA NBEAL1 NCAM1 NCAPH NCOA6 NCOA7 NDRG2 NDST2 NDUFA11 NDUFA5 NDUFA8 NDUFA9 NDUFAB1 NDUFB10 NECAB2 NEK2 NF1 NFATC3 NFKB2 NFRKB NFYA NLE1 NMI NMT1 NNT NOL6 NONO NOP2 NPAS2 NPEPPS NPHP3 NQO1 NRAP NRDE2 NSD2 NSF NSUN2 NT5E NUCLEOLIN NUDC NUDT13 NUDT21 NUP133 NUP160 NUP188 NUP210 NUP93 NUP98 NWD1 OASL OBSCN OLAH OR4K2 OR4S1 OR6K3 OSBPL2 OTOF P4HB PA2G4 PAAF1 PABPC4 PACS1 PACSIN3 PAICS PAK4 PAPSS1 PAQR6 PARK7 PARP1 PARP11 PARP2 PARVA PBX2 PC PCBP1 PCDH8 PCNT PCP2 PDCD10 PDCD6 PDE11A PDE3B PDE7A PDHA1 PDHB PDIA3 PDIA5 PDLIM1 PDLIM2 PDLIM5 PDLIM7 PDXDC1 PDZRN4 PEG10 PEX10 PEX26 PFKP PFN1 PGAM1 PGAM5 PHACTR1 PHAX PHB1 PHB2 PHF21B PHF3 PHF5A PHGDH PILRA PITPNM1 PITX2 PIWIL1 PKM PKP4 PLEC PLEKHA6 PLEKHA7 PLEKHM1 PLIN3 PLK1 PLXNB2 PNISR PNMA8C PNPLA4 POLA1 POLA2 POLK POLL POLR2B POLRMT PPA1 PPA2 PPFIA1 PPFIBP1 PPIA PPIB PPM1D PPP1CB PPP1R12A PPP6C PRAMEF2 PRDM9 PRDX1 PRDX6 PREX2 PRIM2 PRKDC PRKRA PRP4K PRPF19 PRPF38B PRPF4 PRPF40A PRPF6 PRPF8 PRPS1 PRRC2C PRSS3 PRX PSD3 PSIP1 PSMC2 PSMC3 PSMD3 PSMD6 PTBP1 PTGER4 PTGIS PTPN12 PTPN13 PTPN21 PTPN7 PUM1 PUSL1 PXDN PXN PYCR2 QARS1 RAB14 RAB18 RAB1A RAB21 RAB40AL RAB5C RAB6B RAB7A RABEP1 RABGAP1L RACGAP1 RACK1 RAD21 RAE1 RAF1 RALY RAN RANBP2 RANBP3L RANBP6 RAPGEF5 RARS1 RASEF RASGRF1 RAVER1 RBM10 RBM14 RBM15B RBM25 RBM27 RBM28 RBM4B RBMS2 RCC1 RCN1 RCN2 RCN3 REN REXO5 RGS2 RHOC RIC8A RIGI RIN2 RNF113A RNF114 ROBO1 ROCK2 RP9 RPA1 RPA2 RPL10A RPL11 RPL13 RPL13A RPL14 RPL17 RPL18 RPL18A RPL19 RPL21 RPL23 RPL23A RPL24 RPL26 RPL27 RPL27A RPL28 RPL3 RPL30 RPL31 RPL32 RPL34 RPL35 RPL35A RPL36 RPL36AL RPL4 RPL5 RPL6 RPL7 RPL7A RPL8 RPLP0 RPLP2 RPN1 RPN2 RPP21 RPS10 RPS11 RPS12 RPS13 RPS14 RPS15A RPS16 RPS17 RPS18 RPS19 RPS2 RPS20 RPS23 RPS25 RPS27L RPS3 RPS3A RPS4X RPS6 RPS7 RPS8 RPS9 RPSA RRAS2 RRP1 RRP12 RRP1B RSPH10B2 RSPRY1 RTCB RTN4 RTRAF RUFY4 RUSC1 RUVBL1 RWDD4 S100A13 S100A4 SACK1H SAFB SAFB2 SALL4 SAMD14 SAMD8 SAMD9L SAMSN1 SANBR SAP18 SAR1A SARS1 SARS2 SART3 SASS6 SCCPDH SCUBE1 SDHA SEC61A1 SEL1L2 SELENON SEMG1 SEMG2 SEPTIN10 SERBP1 SET SETBP1 SF3A1 SF3A2 SF3A3 SFMBT2 SFPQ SFSWAP SGF29 SH2D4A SH3BP1 SHCBP1 SHKBP1 SIN3A SKP1 SLC10A3 SLC12A5 SLC12A6 SLC16A3 SLC1A6 SLC25A1 SLC25A13 SLC25A33 SLC25A38 SLC25A6 SLC26A1 SLC35F5 SLC35G2 SLC39A12 SLC3A2 SLC6A19 SLC7A2 SLFN5 SLFNL1 SLK SLTM SLU7 SLX9 SMARCC2 SMC1A SMC4 SMIM12 SMO SMYD3 SNCAIP SND1 SNRPA1 SNRPD3 SNW1 SNX27 SNX9 SOBP SORCS1 SP100 SPAG9 SPATA31D1 SPATS1 SPATS2 SPC25 SPICE1 SPOUT1 SPRR4 SPTB SPTBN2 SRC SRCAP SREK1IP1 SRP14 SRP68 SRPRA SRPRB SRRM1 SRRM2 SRRT SRSF3 SRSF6 SRSF7 SRSF9 STARD5 STK35 STK38L STOX2 STT3A STXBP1 STYX STYXL2 SUCLG1 SUCO SUGP2 SULT1A1 SUN3 SUPT20H SUPT7L SURF6 SYF2 SYNC SYNCRIP SYNE1 SYT7 SYTL4 TACC2 TADA1 TADA2B TAF10 TAF15 TAF4 TAF5L TAF6L TAF9 TAF9B TAGLN2 TALDO1 TANK TARS1 TAS2R10 TASOR2 TATDN1 TBC1D10C TBC1D32 TBL2 TBL3 TCERG1 TCF7 TCHH TCHHL1 TCOF1 TCP1 TDRD9 TEAD3 TEKT2 TENM1 TENM2 TENM3 TEP1 TERB1 TERF2 TES TET1 TEX15 TFAM TFAP2A TFAP4 TFRC THBS1 THOC1 THOC2 THOC5 THOC6 TIA1 TJP2 TKTL2 TLN1 TMA16 TMED4 TMED9 TMEM109 TMEM181 TMEM223 TMEM259 TMEM263 TMEM39B TMOD3 TMPO TNFRSF9 TNKS2 TNRC6B TOP1 TP53BP1 TPD52L1 TPM1 TPM2 TPM3 TPX2 TRAP1 TRIM10 TRIM11 TRIM21 TRIM25 TRIM29 TRIM4 TRIM55 TRIOBP TRIP6 TRIR TRMT10A TRPC6 TRPM6 TRRAP TSNAX TSR1 TTC1 TTC14 TTC8 TTC9B TTN TTR TUBA1C TUBA4A TUBB TUBB4A TUBB6 TUBG1 TUBGCP2 TXLNG U2AF1 UBA1 UBAC1 UBAP2L UBE4B UBR2 UGDH UGT2B11 UHRF1 UNC5D UPF1 UPF3A UPF3B UQCR10 UQCRC2 USP13 USP31 USP32 USP40 USP9X USPL1 UTP18 VAPA VARS1 VASP VAT1 VCAM1 VCL VCP VDAC1 VDAC2 VDAC3 VIM VNN1 VPS13B VPS36 VWA8 WAPL WASHC4 WBP11 WDFY3 WDFY4 WDR24 WDR35 WDR36 WDR43 WDR55 WDR75 WDR87 WDR91 WWTR1 XIRP2 XRCC5 XRCC6 YARS1 YKT6 YLPM1 YTHDF1 YTHDF2 YWHAQ YY2 ZBTB35 ZBTB40 ZC3H11D ZC3H13 ZC3H4 ZC3HAV1 ZDHHC13 ZFHX4 ZFYVE16 ZNF185 ZNF326 ZNF346 ZNF354B ZNF366 ZNF45 ZNF451 ZNF516 ZNF536 ZNF598 ZNF644 ZNF671 ZNF714 ZNF74 ZNF814 ZNF860 ZNF883 ZNHIT1 ZYX ZZZ3

Column: ijbsv20p3140s1.xlsx-IgG-Gene_Symbol
Genes (1212): AARS1 ABCA13 ABCB6 ABCC3 ABCC6 ABCE1 ACAT1 ACBD3 ACLY ACOXL ACSL5 ACTA1 ACTB ACTN4 ACTR3 ACTRT2 ADAM30 ADAMTS16 ADAP1 ADGRA1 ADPRS AFDN AFF2 AGAP3 AGPAT5 AGTRAP AHCY AHCYL2 AHDC1 AHNAK AHNAK2 AIMP1 AKAP4 AKAP8 AKIRIN2 ALB ALDH2 ALDH3A2 ALDH8A1 ALDOA ALK ALKBH1 ALKBH5 ALPI ALPL ALPP ALYREF AMER2 ANK2 ANKRD30B ANPEP ANXA1 ANXA11 ANXA2 ANXA4 ANXA5 AP2M1 AP3B2 APEX1 APOC3 APRT ARF4 ARFGAP3 ARFGEF2 ARGLU1 ARHGAP29 ARID1A ARIH1 ARL8A ARMC3 ARMCX1 ARPC1B ARPC2 ARSK ASB15 ASB18 ASIC2 ASNS ASS1 ATAD3B ATAD5 ATIC ATOSB ATP1B3 ATP2A2 ATP5F1B ATP5F1C ATP5MG ATP5PD ATP5PO ATP8A1 ATR AZGP1 B4GALNT4 BAIAP2L1 BAZ1B BCAS3 BCL2L12 BCOR BHMT BICDL1 BKGD BLTP1 BLTP3A BLVRA BOK BOP1 BRD7 BRDT BRIX1 BRPF1 BSDC1 BSG BTBD3 BUB3 C12orf42 C1QA C2orf72 CACNA1H CAD CALB2 CALM3 CALML3 CALR CALU CAPN12 CAPN13 CAPRIN1 CAPZA1 CAPZA2 CAPZB CARHSP1 CASP10 CAT CC2D1A CCAR2 CCDC102B CCDC112 CCDC146 CCDC178 CCDC73 CCDC87 CCPG1 CCT4 CCT5 CCT6A CCT7 CCT8 CCZ1B CDC42 CDH7 CDK1 CEBPB CEBPD CEBPZ CENPB CENPE CEP295 CERS6 CFAP36 CFAP43 CFAP44 CFAP46 CFAP54 CFHR2 CFHR5 CGAS CHAC2 CHCHD1 CHCHD3 CHD5 CHGB CHKA CHLSN CHMP2A CHST7 CHST8 CIAO1 CKAP2 CKAP4 CLCF1 CLIP1 CLK2 CMYA5 CNBD2 CNN3 CNTN4 COA7 COG3 COL11A1 COL12A1 COL19A1 COL1A2 COL3A1 COL5A1 COLGALT1 COPS5 CORO1C COX4I1 CP CPS1 CPSF6 CPSF7 CR2 CSNK1E CSRP1 CSRP2 CTNNA2 CTNNB1 CTNND1 CTPS1 CTSA CTSB CTSD CTSF CTSZ CTTN CTU1 CUL4B CUL5 CUL9 CYB5R3 CYFIP1 CYP2J2 CYP3A4 CYP4F22 D2HGDH DAAM2 DARS1 DBNL DBT DCAF13 DCAF7 DCAF8 DCLK2 DCLK3 DCX DDB1 DDOST DDX1 DDX10 DDX17 DDX18 DDX21 DDX27 DDX39A DDX3X DDX47 DDX5 DDX56 DEK DEUP1 DFFB DHX38 DHX57 DHX9 DKC1 DKKL1 DLAT DLST DLX3 DNA2 DNAH12 DNAH14 DNAH2 DNAH3 DNAH5 DNAH6 DNAH9 DNAJC8 DNAL1 DNM2 DOK2 DPYSL5 DRC10 DRC5 DSEL DSP DST DUSP8 DUT DYNC2H1 DZIP1 EARS2 EBNA1BP2 ECEL1 EDEM1 EEF1A1 EEF1A2 EEF1D EEF1G EEF2 EEPD1 EFCAB14 EFHC2 EFHD2 EHBP1L1 EIF1AX EIF2B3 EIF2S1 EIF2S2 EIF2S3 EIF3CL EIF3F EIF3H EIF3I EIF3L EIF3M EIF4A1 EIF4A3 EIF4B EIF4G2 EIF5B ELAVL1 ELOA ELOVL7 EMD EMG1 EPHA1 EPHB2 EPRS1 EPS15 EPS15L1 ERBIN ERLEC1 ESCO2 ESD ESPL1 ETF1 ETFA ETV2 EVA1A EVL EXOC2 EXOC4 FAHD2A FAIM2 FAM76B FANCL FARSB FASTKD4 FAT4 FBL FBXO15 FBXO30 FBXO40 FECH FEN1 FERMT2 FES FEZ1 FEZF1 FHAD1 FHIP1A FHIP2A FHL1 FHL2 FHL3 FKBP4 FLG FLNA FLNB FLOT1 FLOT2 FLT1 FOLR1 FOXO6 FTH1 FTSJ3 FUBP1 FUBP3 FUS G3BP2 G6PC3 G6PD GALE GALNT2 GAR1 GARIN3 GARIN4 GARS1 GATAD2A GCC2 GDAP1L1 GDF10 GDF6 GFPT1 GGT1 GH1 GIMAP7 GINS2 GLRX5 GLUD1 GLYCTK GNAI2 GNB2 GNG12 GNL3 GOLGA3 GPATCH2L GPATCH8 GPRIN2 GRHL2 GRN GSS GSTM3 GTF2I GTF3C1 GTPBP4 H1-0 H1-1 H1-10 H1-3 H1-5 H2AC1 H2AC20 H2AC25 H2BC12 H2BC21 HADH HADHA HARS1 HASPIN HAUS1 HBD HDGF HDGFL3 HEATR1 HEATR4 HECTD3 HELZ HERC6 HEXB HIF1AN HIP1 HIVEP2 HLA-A HLA-B HLTF HMGA1 HMGB1 HMGB2 HMGB3 HNRNPA0 HNRNPA1L2 HNRNPA2B1 HNRNPC HNRNPF HNRNPH1 HNRNPH2 HNRNPH3 HNRNPK HNRNPL HNRNPM HNRNPU HNRNPUL1 HSD17B10 HSD17B6 HSP90AA1 HSP90AB1 HSP90B1 HSPA1A HSPA2 HSPA4 HSPA5 HSPA9 HSPB1 HSPD1 HSPE1 IARS2 ICAM5 ID2 IDH1 IDH3A IFFO1 IFT88 IGLL5 IL1RAP ILF2 IMMT INPP5F INSC INSRR IPO5 IPO7 IPO8 IPO9 IQGAP1 IQGAP3 IQSEC1 IRS1 ITGB2 ITGB8 ITPKB ITPR1 JHY JMY JPH1 KANK2 KATNIP KCNIP3 KCNK1 KCTD16 KCTD3 KDM4D KDM5B KHDRBS1 KHSRP KIAA0586 KIF14 KIF18A KIF22 KIF23 KIF4A KIF4B KIF5A KIF7 KLHL10 KLHL21 KLHL25 KLHL4 KMT2C KNTC1 KPNA1 KRT1 KRT10 KRT12 KRT13 KRT14 KRT15 KRT17 KRT18 KRT2 KRT5 KRT7 KRT8 KRT9 KYNU L3MBTL3 LAMA4 LANCL1 LAS1L LASP1 LCLAT1 LDHB LIG3 LIMCH1 LIMS1 LMNA LMNB1 LMO7 LMX1B LPP LPXN LRFN2 LRIF1 LRPPRC LRRC37A LRRC4 LRRC56 LRRC59 LRRCC1 LRRK2 LSG1 LUC7L2 LY6G5C LZTS2 MACROH2A1 MADD MAGEB3 MAGED2 MANF MAP3K12 MAP3K20 MAP4 MAP7D2 MAPK8IP3 MAPRE1 MAT2A MATK MATR3 MBOAT7 MCC MCM3 MCM3AP MCM4 MCM5 MCM6 MCM7 MDH1 ME1 MECP2 MED17 METAP1 MGAT4C MGST1 MGST3 MIA3 MICAL3 MIGA2 MINAR1 MKI67 MLC1 MLF2 MN1 MORC2 MPG MPZL1 MRPS23 MRS2 MSH2 MT-ATP6 MTBP MTCH2 MTCL1 MTCL2 MTHFD1L MTIF2 MUC1 MUC16 MUC19 MVP MYCL MYH10 MYH14 MYH9 MYL12B MYL6 MYL6B MYL7 MYO15A MYO18A MYO1B MYO1C MYO1E MYO3B MYO5A MYO6 MYO7B MYOF MYPN NAA40 NAMPT NAP1L1 NAPB NARS1 NAT10 NAV2 NBPF3 NBPF6 NCOA1 NCOA5 NCOA6 NDUFB10 NDUFS3 NEB NEBL NEK5 NES NEXN NFATC3 NFE2L1 NFIA NFIC NFKB1 NFX1 NHP2 NIBAN2 NIFK NKRF NKX3-2 NOL6 NONO NOP14 NOP2 NOP56 NOP58 NPHS1 NPM1 NPR1 NQO1 NRAP NRBP1 NSUN2 NTHL1 NUDT21 NUGGC NUP153 NUP205 NUP85 OAT OBSCN OCRL ODAD4 OGFRL1 OGT OIT3 ORC1 OSBP OSBPL1A OSBPL2 OSMR OSR2 OTUB1 OTX1 P2RX7 PA2G4 PABPC4 PACSIN2 PACSIN3 PALM3 PAPSS1 PARP1 PARP2 PAX3 PAX7 PCARE PCBP1 PCCA PCDH12 PCID2 PCNA PDCD10 PDCD11 PDCD4 PDCD6 PDCL PDE1B PDE7A PDHA1 PDHB PDIA3 PDLIM1 PDLIM5 PDLIM7 PEMT PER3 PES1 PFKL PFN1 PGAM1 PGD PGK1 PGP PHACTR3 PHACTR4 PHB1 PHB2 PHF14 PHGDH PHIP PHYHD1 PIEZO1 PIK3C2B PIKFYVE PIN4 PITPNM2 PIWIL1 PKD2 PKHD1 PKM PLAC8L1 PLB1 PLEC PLEKHA3 PLEKHA6 PLEKHM3 PLXDC1 PNISR PNKP PNPT1 POLA1 POLK POLR1A POLR1B POLR1C POLR2A POLR2B POLR2C PORCN POU5F1B PPA1 PPIA PPID PPL PPP1CB PPP1R15A PPP2CB PPP2R1A PPP3CB PPP5C PRDX1 PRKDC PRKG1 PRP4K PRPF19 PRPF38B PRPF40A PRPS1 PRR18 PRR5 PRSS3 PSIP1 PSMD1 PSMD11 PSMD2 PSMD3 PTBP1 PTBP3 PTGES2 PTPN23 PTPRB PTPRF PTPRO PUS10 R3HDM4 RAB14 RAB1A RAB2B RAB6B RAB7A RACGAP1 RACK1 RAD18 RAD21 RALY RAN RANBP10 RAP1GAP RAPGEF2 RARS1 RASGEF1C RBBP4 RBL1 RBM14 RBM27 RBM28 RBM4B RBMS2 RCC1 RCC2 RCN1 RCN2 RCN3 RCOR2 RDX RECQL REV1 REXO1 RFC1 RGS18 RHOC RIGI RIMKLB RIN2 RIT2 RNASE13 RNF112 RNF113A RNMT ROCK2 RP9 RPA1 RPA2 RPF2 RPGRIP1L RPL10A RPL11 RPL13 RPL14 RPL17 RPL18 RPL18A RPL21 RPL23 RPL23A RPL24 RPL26 RPL27 RPL27A RPL28 RPL3 RPL30 RPL31 RPL35 RPL35A RPL36 RPL37A RPL38 RPL4 RPL5 RPL6 RPL7 RPL7A RPL8 RPLP0 RPLP2 RPN1 RPS10 RPS11 RPS12 RPS13 RPS14 RPS15A RPS16 RPS17 RPS18 RPS19 RPS2 RPS20 RPS25 RPS3 RPS3A RPS4X RPS5 RPS6KL1 RPS8 RPS9 RPSA RRAGB RRN3 RRP1 RRP12 RRP7A RSL1D1 RTCB RTKN2 RTRAF RUFY1 RUFY4 RUVBL1 RYR1 S100A4 S100A5 SAFB SAFB2 SAR1A SARAF SARS1 SART3 SCAF11 SCN9A SCRT2 SCYL2 SDF2 SDHA SECISBP2 SEL1L SEL1L2 SEMA3B SEPTIN7 SEPTIN8 SERBP1 SERPINA10 SERPINA9 SET SF3A2 SF3A3 SFPQ SH3D19 SH3TC2 SHMT1 SIGLEC12 SIMC1 SIRPA SKA1 SKP1 SLC11A1 SLC17A2 SLC1A2 SLC25A20 SLC25A24 SLC25A6 SLC26A9 SLC27A6 SLC35B2 SLC35B3 SLC39A7 SLC45A1 SLC7A5 SLF1 SLMAP SMARCA5 SMARCAD1 SMC1A SMC3 SMC4 SMC6 SMG6 SMPD3 SMU1 SND1 SNRNP40 SNRPA1 SNRPD3 SNX25 SNX9 SOHLH1 SON SORT1 SOX11 SP140 SPATA31F1 SPATS2 SPEF2 SPRYD7 SPTAN1 SPTBN1 SPTBN2 SPTBN4 SPTBN5 SRCAP SREK1 SRM SRPRB SRRM4 SRSF12 SRSF6 SRSF7 SRSF9 SSRP1 SSX1 STAG2 STAP2 STAT3 STRN3 STRN4 STUB1 STX1B SUB1 SULT1A3 SULT1C4 SUMO3 SUN5 SUPT16H SUSD2 SYNCRIP SYNE2 TACSTD2 TAF15 TALDO1 TANC2 TAOK3 TAX1BP1 TBC1D2 TBL3 TBX4 TCERG1 TCP1 TCP11 TDO2 TDRD6 TENM1 TENM2 TEP1 TES TESC TEX36 TFIP11 TFRC TGFBR3L THADA THBS1 THEM4 TIAL1 TIAM2 TICAM2 TIGD2 TIMCC TIMP1 TLDC2 TLN1 TMA7 TMED9 TMEM109 TMEM130 TMEM132B TMEM232 TMEM263 TMOD2 TMOD3 TMPO TNN TNRC6B TOMM20L TOMM5 TOP1 TOP2A TOP2B TOPAZ1 TOX2 TPM1 TPM2 TPM3 TPM4 TPP2 TRAPPC14 TRAT1 TRIM10 TRIM11 TRIM21 TRIM24 TRIM25 TRIM29 TRIM39 TRIM4 TRIM49B TRIOBP TRIP11 TRIP6 TRPM6 TSPEAR TTC33 TTLL11 TTLL12 TTLL2 TTN TUBA1A TUBA4A TUBB TUBB2A TUBB4B TUBGCP5 TUT4 TXLNA TXN TXNL4A TYW2 TYW5 U2AF1 U2SURP UAP1 UBA1 UBA52 UBAP2L UBQLN1 UBTF UGDH UGGT1 UGGT2 UGT2B11 UPF1 UQCC3 UQCR10 UQCRC1 USH2A USP28 USP35 USP6NL USP7 UTP6 UTRN UTY VARS1 VAT1 VCAN VCP VDAC1 VDAC2 VDAC3 VIM VIRMA VNN1 VPS13C VPS29 VRK1 VRK2 VWF WDR1 WDR12 WDR24 WDR3 WDR43 WDR7 WDR75 WDR91 WNT4 WNT7A XPA XRCC5 XRCC6 XRN2 XXYLT1 YEATS2 YLPM1 YTHDC2 YWHAQ YY2 ZBED1 ZBTB35 ZC3H12C ZC3H4 ZDHHC8 ZEB2 ZFHX3 ZKSCAN2 ZMYM1 ZNF136 ZNF283 ZNF326 ZNF385B ZNF398 ZNF485 ZNF516 ZNF560 ZNF628 ZNF740 ZNF763 ZSCAN30 ZSWIM9 ZYX ZZEF1
